Paper: PMC7829187
Source: Rummagene, which extracts columns of genes from supplementary tables. Genes are given as human symbols even where the study used another organism, and not in the table's order.

Column: fimmu-11-624556.nxml--Regulators_for_PTM
Caption: and a summary of the post-translational modifications of nuclear DNA sensors are listed in **Table 1**  PTMs of nuclear DNA sensorspUL97ICP0TRIM21p300HDACsPRMT5BLKJMJD6
Genes (5): EP300, PRMT5, BLK, JMJD6, TRIM21
